Paper: PMC11139680 (part 4 of 5)
Source: Rummagene, which extracts columns of genes from supplementary tables. Genes are given as human symbols even where the study used another organism, and not in the table's order.

Column: bmb-57-5-232-supple3.xlsx-DEG_1W_down-symbol
Genes (1828): AADAC ABCC4 ABCC9 ABCE1 ABCG2 ABHD11 ABHD17C ABI3 ABL2 ACAA2 ACAN ACBD7 ACKR4 ACOT11 ACOT7 ACP3 ACSL4 ACTB ACTBL2 ACTG1 ACTL8 ACTN4 ADA2 ADAM12 ADAM19 ADAMTS12 ADAMTS14 ADAMTS15 ADAMTS16 ADAMTS3 ADAMTS4 ADAMTS6 ADAMTSL1 ADCY4 ADD2 ADGRB2 ADGRE5 ADGRG1 ADGRG6 ADGRL4 ADH6 ADIRF ADISSP ADM ADORA1 ADORA2B ADTRP AFF3 AFG2A AGMAT AGPAT5 AHI1 AHRR AIG1 AIM2 AJAP1 AK5 ALDH1A3 ALDH1B1 ALPL ALYREF AMD1 AMPD2 AMPD3 AMPH ANAPC15 ANGPT2 ANGPTL4 ANK3 ANKEF1 ANKRD13A ANKRD2 ANKRD30B ANLN ANP32E ANXA10 AP1B1 AP1S3 APCDD1L APLN APOBEC3G APOC1 APOO AQP3 ARAP3 ARHGAP11A ARHGAP11B ARHGAP18 ARHGAP19 ARHGAP22 ARHGAP33 ARHGAP42 ARHGAP44 ARHGDIB ARHGEF39 ARL6IP1 ARL9 ARMCX4 ARNT2 ARRB2 ARSI ARSJ ASB1 ASB9 ASF1B ASL ASPH ASPHD1 ASPM ATAD2 ATAD3A ATAD3B ATAD3C ATAD5 ATF3 ATIC ATP2A2 ATP2B4 ATP5F1A ATP5F1B ATP5IF1 ATP5MC1 ATP5MC3 ATP8B1 ATP8B4 AUNIP AURKA AURKAIP1 AURKB AXIN2 AXL B4GALNT4 B9D2 BAALC BAG2 BAIAP2L1 BAIAP2L2 BANF1 BARD1 BASP1 BATF3 BCCIP BCL2L12 BCL3 BDKRB1 BDKRB2 BDNF BEND3 BEX1 BHLHA15 BIRC5 BLM BMAL2 BMP4 BMPER BMS1 BOC BOLA2B BOLA3 BOP1 BORA BRCA1 BRCA2 BRIP1 BRIX1 BST1 BTG3 BUB1 BUB1B BUB1B-PAK6 BYSL BZW2 C10orf90 C11orf87 C11orf91 C12orf56 C12orf75 C13orf46 C18orf54 C1QBP C1QTNF1 C1QTNF2 C3orf52 C3orf70 C4orf46 CA12 CA2 CACNA2D3 CACYBP CALB2 CALHM6 CALM3 CALR CAMK1 CAMK2A CAMK4 CAMKK1 CAND2 CAPG CARD10 CARD11 CASS4 CATSPERT CAVIN1 CBR1 CBR3 CBX1 CBX5 CCBE1 CCDC134 CCDC137 CCDC15 CCDC150 CCDC18 CCDC190 CCDC34 CCDC85B CCDC85C CCDC86 CCDC88A CCIN CCL11 CCL2 CCL26 CCL7 CCNA2 CCNB1 CCNB2 CCNE1 CCNE2 CCNF CCR10 CCT2 CCT3 CCT4 CCT5 CCT6A CCT7 CCT8 CD274 CD320 CD36 CD44 CD59 CD68 CD70 CD74 CD9 CDA CDC20 CDC25A CDC25B CDC25C CDC42EP2 CDC42EP4 CDC45 CDC6 CDC7 CDCA2 CDCA3 CDCA4 CDCA5 CDCA7 CDCA7L CDCA8 CDCP1 CDH1 CDH18 CDH24 CDH6 CDHR3 CDK1 CDK15 CDK2 CDK5R1 CDK7 CDKN2C CDKN3 CDS1 CDT1 CEMIP CEMIP2 CEND1 CENPA CENPE CENPF CENPH CENPI CENPK CENPL CENPM CENPO CENPP CENPQ CENPU CENPV CENPW CENPX CEP128 CEP170 CEP55 CEP72 CFAP119 CFAP20DC CFAP299 CFAP54 CFI CFL1 CGAS CGB3 CGB8 CH25H CHAC2 CHAF1A CHAF1B CHEK1 CHI3L1 CHN1 CHRNA5 CHST11 CHST15 CHST6 CHST8 CHSY1 CHTF18 CIART CIDEB CIP2A CISH CIT CITED4 CKAP2 CKAP2L CKAP4 CKMT2 CKS1B CKS2 CLCF1 CLDN11 CLDN14 CLDN7 CLEC14A CLEC20A CLN6 CLPB CLPP CLSPN CLUH CNKSR2 CNTF CNTNAP1 COCH COL13A1 COL27A1 COLEC10 COLEC12 COPS6 COQ2 COQ3 CORO1A CORO1C CORO2A COTL1 COX17 COX8A CPA4 CPAP CPT1A CPT1C CPXM1 CPZ CRABP2 CRACR2A CRACR2B CREB5 CREG2 CRELD2 CRIP1 CS CSDC2 CSE1L CSGALNACT1 CSMD2 CSPG4 CSRNP1 CSTF2 CTNNAL1 CTPS1 CTSC CTSL CTU2 CUTA CXCL1 CXCL12 CXCL3 CXCL5 CXCL6 CXCL8 CYB561 CYC1 CYCS CYP26B1 CYP27B1 CYP2S1 CYP3A5 DACT3 DARS2 DAW1 DAZAP1 DBF4 DBF4B DBNDD1 DCBLD2 DCHS1 DCK DCLRE1B DCTPP1 DDIAS DDIT4L DDN DDX10 DDX11 DDX21 DDX39A DDX54 DEK DENND2A DEPDC1 DEPDC1B DEPDC7 DHFR DHODH DHRS9 DHX15 DHX57 DHX9 DIAPH3 DIRAS3 DKC1 DLAT DLG5 DLGAP1 DLGAP5 DMC1 DMRT2 DNA2 DNAAF5 DNAH2 DNAJC9 DNASE1L3 DNER DNMT1 DNMT3B DOCK10 DOCK2 DOCK4 DOHH DOK1 DOK5 DONSON DOP1B DOT1L DPF1 DPH2 DPP4 DPYSL3 DRAP1 DRP2 DSG2 DSN1 DTL DTYMK DUS2 DUSP4 DUSP6 DUSP7 DYNC2I2 DYNLT5 DZIP1L E2F1 E2F2 E2F7 E2F8 EAF2 EBF2 EBNA1BP2 ECI2 ECM1 ECSCR ECT2 EDARADD EEF1E1 EEF2KMT EFEMP1 EFHD2 EFNB2 EFR3B EFTUD2 EGF EGFLAM EGR1 EHD4 EIF2B2 EIF2B3 EIF3B EIF4A1 EIF4A3 EIF4E EIF4G1 EIF5A EIF5A2 EIF5AL1 EIF6 ELAC2 ELFN1 ELFN2 ELOVL2 ELOVL4 ELOVL6 EMB EMC9 EME1 EMILIN1 EMP2 ENDOU ENG ENO1 ENPP1 ENPP2 EPB41L4B EPHA5 EPHB1 EPOR ERCC2 ERCC6L ERMN ESCO2 ESM1 ESPL1 ETFB ETS1 ETS2 ETV1 ETV4 EVA1A EXO1 EXOSC2 EXOSC4 EXOSC9 EXT1 EZH2 F2RL1 F2RL2 FABP5 FAM111B FAM20A FAM20C FAM216A FAM222A FAM81A FANCA FANCB FANCD2 FANCG FANCI FANCM FAR2 FARSA FARSB FAS FASTKD4 FBL FBLN7 FBXL5 FBXO43 FBXO5 FCMR FCRLA FCRLB FDXACB1 FEN1 FERMT1 FGF1 FGF16 FGF5 FGL2 FH FHL2 FHOD3 FIBCD1 FIGNL1 FILIP1L FIRRM FKBP11 FLNB FLNC FLRT3 FLT1 FMN1 FMN2 FMO1 FN3KRP FNDC5 FOLR3 FOSL1 FOSL2 FOXC2 FOXL1 FOXM1 FOXP1 FRG1 FRMD4A FRMD4B FRMD5 FRMD6 FRMPD1 FRMPD3 FSD1 FUBP1 FUOM FURIN FUS FXYD5 FZD7 GABBR2 GABPB1 GABRA3 GABRE GADD45GIP1 GAL GALE GALK1 GALNT12 GALNT2 GALNT5 GALNT6 GALNT8 GAP43 GAPDH GAR1 GAS2L3 GATA2 GDF11 GDF5 GDNF GFAP GFPT2 GFUS GGH GGN GGT1 GINS1 GINS2 GINS3 GINS4 GJC1 GK GLA GLIPR1 GLYATL1 GLYATL2 GLYCTK GMNN GMPPB GMPR GNGT2 GNL2 GOT2 GPAT2 GPAT3 GPATCH4 GPD2 GPI GPR162 GPR183 GPR19 GPR3 GPR68 GPR78 GPRC5A GPRC5B GPRIN1 GRAMD1B GREM1 GREM2 GRHL1 GRIP2 GRK6 GRPEL1 GRPR GRWD1 GSDMC GSTCD GSTM5 GSTO2 GTPBP4 GTSE1 GUCY1B1 H2AC20 H2AX H2AZ1 H3-3B H3-5 H3C10 H3C3 H3C8 HARS1 HAS1 HAS2 HASPIN HAT1 HAUS1 HAUS5 HAUS6 HAUS8 HBEGF HCAR1 HDAC1 HEG1 HELLS HERC3 HES1 HGF HGH1 HHIP HIC1 HIF1A HIVEP2 HIVEP3 HJURP HK1 HMBS HMGA1 HMGA2 HMGB1 HMGB2 HMGN2 HMMR HMOX1 HNRNPA1 HNRNPA1L3 HNRNPA2B1 HNRNPAB HNRNPC HNRNPD HNRNPF HNRNPL HNRNPM HNRNPR HOXB2 HOXB8 HOXD1 HPDL HPRT1 HPSE HRH1 HROB HS3ST3A1 HSD3B7 HSDL2 HSH2D HSP90AA1 HSP90AB1 HSP90B1 HSPA6 HSPA8 HSPB6 HSPB7 HSPD1 HSPE1 HSPE1-MOB4 HTR1F HTRA3 HYAL2 HYI HYLS1 ICAM1 ICAM2 ID1 ID3 IDH2 IDH3A IER2 IER3 IFFO2 IFI27L1 IFI30 IFRD2 IGFBP5 IGFBP6 IKBKE IL12A IL13RA2 IL1B IL1R1 IL1R2 IL1RN IL33 IL4I1 IL6 IL7R ILF2 ILF3 IMP4 INCENP INHBA INO80C INSYN2B IPO4 IQCJ-SCHIP1 IQGAP3 IRAK2 IRS1 ITGA2 ITGA3 ITGA4 ITGA6 ITGB1BP2 ITGB3 ITGB3BP ITGB8 ITPRIP ITPRIPL1 JARID2 JMJD4 JPT1 JPT2 JUNB KANK1 KBTBD8 KCNA6 KCNAB3 KCND2 KCNJ15 KCNJ8 KCNQ3 KCNQ5 KCNS2 KCTD10 KCTD14 KDM4D KHDRBS1 KIAA1549L KIAA2012 KIF11 KIF14 KIF15 KIF18A KIF18B KIF20A KIF20B KIF21B KIF22 KIF23 KIF24 KIF2C KIF4A KIF4B KIF5A KIFC1 KIRREL3 KITLG KLF10 KLF16 KLF17 KLF5 KLHL13 KNL1 KNSTRN KNTC1 KPNA2 KPNB1 KRABD1 KRT15 KRT18 KRT19 KRT8 KRT80 KRT81 KY LAG3 LAMA4 LAMA5 LAMB3 LAMC2 LAPTM4B LAPTM5 LAYN LCTL LDB2 LDHA LDHB LDOC1 LETM2 LGALS1 LGI2 LGR4 LIF LIG1 LIMA1 LIN9 LMNA LMNB1 LMNB2 LOC102723475 LOC102724594 LOXL3 LOXL4 LPCAT2 LPCAT4 LPXN LRCH2 LRIG1 LRP8 LRR1 LRRC15 LRRC32 LRRC59 LRRC71 LRRC8C LRRC8E LRRN4 LRRTM2 LRWD1 LSM3 LSM4 LSR LTV1 LXN LY6K LYAR LYPD1 LZTS1 MAD2L1 MAD2L2 MAFF MAGED1 MALL MAMSTR MANF MAP2K3 MAP3K20 MAPK13 MAPRE2 MARCKSL1 MASP1 MASTL MATN2 MBOAT1 MBOAT2 MCM10 MCM2 MCM3 MCM4 MCM5 MCM6 MCM7 MCM8 MCUB MEAK7 MEDAG MEI1 MELK MEOX2 MEST MET METTL1 MFSD2A MGARP MGAT5 MGLL MID1 MIDN MIS18A MKI67 MLKL MLLT11 MMP1 MMP12 MMP16 MMP24 MMRN2 MMS22L MND1 MNS1 MOK MOV10 MOXD1 MPP1 MPP3 MPP4 MPZL3 MRGPRF MRPL12 MRPL14 MRPL17 MRPL23 MRPL24 MRPL27 MRPL28 MRPL37 MRPL52 MRPL53 MRPS12 MRPS34 MRPS7 MRTO4 MSH2 MSH6 MT-ND6 MT1A MTBP MTFP1 MTFR2 MTHFD1 MTMR2 MVP MX2 MYB MYBBP1A MYBL1 MYBL2 MYBPH MYCBP MYDGF MYEOV MYO10 MYO7B MYOCD MYPN MZT1 NAA15 NACC1 NAMPT NANS NAP1L5 NASP NAV1 NCALD NCAM2 NCAPD2 NCAPD3 NCAPG NCAPG2 NCAPH NCAPH2 NCEH1 NCLN NCS1 NDC1 NDC80 NDNF NDRG4 NDUFA7 NDUFAF3 NDUFB3 NEFH NEFM NEIL3 NEK2 NEK7 NES NET1 NETO2 NEURL1B NF2 NFASC NFATC2 NFE2 NGF NHP2 NHS NHSL3 NIBAN2 NID2 NIP7 NIPAL4 NIPSNAP1 NME1 NNAT NOC2L NOC4L NOCT NOL6 NOLC1 NOP16 NOP2 NOP56 NOP58 NOS3 NOTCH1 NOVA1 NPM1 NPTX1 NQO1 NR1D1 NR1D2 NR2C2AP NR4A1 NR4A3 NRAS NREP NRG1 NRGN NRIP3 NRK NRP1 NRXN2 NSD2 NT5DC3 NT5E NTF3 NTN1 NTNG1 NTSR1 NUAK2 NUCLEOLIN NUDC NUDT1 NUDT15 NUF2 NUP107 NUP153 NUP155 NUP160 NUP188 NUP205 NUP35 NUP37 NUP58 NUP62 NUP85 NUP88 NUP93 NUSAP1 NYNRIN OAF OAS2 OAS3 OCIAD2 ODAD2 ODAPH ODC1 ODF2 OGDH OIP5 OLFML1 OPCML ORC1 ORC6 ORMDL2 OSBP2 OSR1 OVOL2 OXTR P2RY6 P3H2 P3H3 PA2G4 PACSIN3 PAFAH1B3 PAICS PAK1 PAK3 PAK4 PAK6 PAMR1 PAQR4 PAQR5 PARP1 PARP2 PARPBP PASK PBK PCLAF PCNA PCOLCE2 PCSK7 PDAP1 PDE4B PDE4D PDE7B PDIA4 PDLIM3 PDSS1 PDXP PEAR1 PECAM1 PEG10 PENK PER3 PES1 PF4V1 PFAS PFDN2 PFKP PFN1 PGAM1 PGAM4 PGAM5 PGF PGM2 PGRMC1 PHB1 PHF19 PHLDA1 PHLDB2 PHYHIP PI4K2B PIANP PIF1 PIK3R5 PIK3R6 PIM1 PIMREG PINLYP PINX1 PITRM1 PKIA PKM PKMYT1 PKN3 PKNOX2 PKP3 PLA2G4A PLAT PLAU PLAUR PLCB2 PLCD4 PLCXD1 PLCXD2 PLEK2 PLEKHG3 PLEKHG4 PLEKHG4B PLEKHN1 PLEKHO1 PLIN3 PLK1 PLK2 PLK4 PLP1 PLP2 PLPP3 PLS1 PLXDC1 PMPCA PNP POC1A PODXL POGLUT3 POLA1 POLA2 POLD1 POLD2 POLD3 POLE POLE2 POLE3 POLQ POLR1E POLR1G POLR2L POLR3G POLR3K POP1 POP7 PPAT PPFIBP1 PPIA PPIF PPIH PPIL1 PPM1G PPM1J PPP2R1B PPP2R3A PPRC1 PPT1 PRAG1 PRC1 PRDM1 PRDX1 PRELID1 PRELID2 PRIM1 PRIM2 PRKAA2 PRKAR1B PRKAR2B PRKCH PRLR PRMT1 PRMT5 PROCR PRPF4 PRPS1 PRPS2 PRR11 PRR19 PRR5L PRRX1 PRSS3 PRTFDC1 PSD4 PSG4 PSG5 PSG9 PSMB2 PSMB6 PSMC3 PSMC3IP PSMD1 PSMD11 PSMD2 PSMD3 PSME2 PSME4 PSRC1 PTBP1 PTGES PTGIR PTGIS PTGS2 PTHLH PTMA PTPN22 PTPRF PTPRN2 PTPRQ PTRH1 PTTG1 PUDP PUM3 PWP1 PWP2 PYCR3 PYGL QTGAL RAB27A RAB27B RAB38 RAB3B RAB7B RAC2 RACGAP1 RAD18 RAD51 RAD51AP1 RAD54B RAD54L RAET1E RAET1G RALGPS2 RAN RANBP1 RANGAP1 RAP1GAP2 RARB RARRES1 RARS1 RASA3 RASEF RASGRP1 RASIP1 RASSF1 RBBP7 RBKS RBL1 RBM12 RBM14 RBM24 RBM3 RBM47 RBMX RBP4 RBPMS2 RCAN1 RCAN2 RECQL4 REEP2 REEP4 RELB RELN RELT REXO5 RFC2 RFC3 RFC4 RFC5 RFWD3 RFX8 RGMB RGS16 RGS4 RHBDF2 RHBDL2 RIBC2 RIN1 RIN3 RIPK3 RMI2 RNASEH2A RNF152 ROBO4 RPA1 RPA2 RPA3 RPL22L1 RPL26L1 RPL39L RPS26 RPS6KA1 RPS6KA4 RPS6KL1 RRAD RRBP1 RRM1 RRM2 RRP12 RRP7A RRS1 RTEL1 RTKN2 RTL3 RTN4IP1 RTN4RL1 RTTN RUMY1 RUMY2 RUMY3 RUMY4 RUNX3 RUVBL1 RUVBL2 S100A10 S100A2 S100A3 S100A4 S100A6 S1PR1 S1PR3 SAC3D1 SACK1D SACK1G SACS SAE1 SAMD3 SAPCD2 SASS6 SBNO2 SBSN SCARA3 SCFD2 SCG5 SCHIP1 SCML2 SCUBE3 SDC1 SDC4 SDF2L1 SDHA SEC13 SEC23B SECTM1 SELENBP1 SELENOI SELENOT SELPLG SEMA3A SEMA3D SEMA3F SEMA6B SEMA7A SERBP1 SERPINB10 SERPINB2 SERPINB6 SERPINB7 SERPIND1 SERTAD2 SERTAD4 SF3B3 SF3B4 SFN SFPQ SFRP1 SFRP4 SFXN1 SFXN2 SGO1 SGO2 SH2D2A SH2D4A SH2D5 SH3BGRL3 SH3BP1 SHANK2 SHB SHCBP1 SHCBP1L SHISAL1 SHROOM3 SIGLEC15 SIM2 SIPA1 SIPA1L3 SIVA1 SKA2 SKA3 SLAMF9 SLC14A1 SLC16A2 SLC17A9 SLC19A1 SLC1A2 SLC1A3 SLC20A2 SLC25A10 SLC25A13 SLC25A20 SLC25A22 SLC25A25 SLC25A32 SLC25A5 SLC2A14 SLC2A5 SLC35E4 SLC37A2 SLC38A5 SLC39A10 SLC43A2 SLC4A4 SLC4A8 SLC6A17 SLC6A6 SLC8A1 SLC9A7 SLCO2A1 SLFN11 SLFN13 SLIRP SLX9 SMAD3 SMAGP SMAP2 SMARCA4 SMC1A SMC2 SMC4 SMIM10 SMS SMTN SNAI1 SNCG SNRNP25 SNRPA SNRPA1 SNRPB SNRPC SNRPD1 SNRPE SNRPF SNRPG SNTG2 SNX5 SOCS2 SOCS3 SOCS5 SOD3 SORD SORL1 SP6 SPA17 SPAG5 SPC24 SPC25 SPDL1 SPEG SPHK1 SPIN4 SPOCD1 SPRED3 SPRN SPTB SRBD1 SRM SRPK1 SRRT SRSF1 SRSF2 SRSF7 SSRP1 SSTR1 SSX2IP ST8SIA2 STAB1 STAMBPL1 STAP2 STAR STARD5 STARD8 STAT4 STC1 STEAP1 STEAP2 STEAP4 STIL STING1 STIP1 STK26 STK32B STMN1 STRA6 STRIP2 STX11 STX1A STXBP2 SUB1 SULF1 SUSD3 SUV39H1 SUV39H2 SV2A SYNC SYNCRIP SYNJ2 SYTL2 TACC3 TAF1B TAGLN2 TANGO6 TBC1D1 TBC1D2 TBC1D4 TBL3 TBX3 TBX4 TBXA2R TCEAL7 TCERG1 TCF7 TCOF1 TCP1 TDP1 TEAD4 TECTB TEDC1 TEDC2 TELO2 TENM2 TENM3 TENT5C TEX29 TEX30 TFB2M TFPI2 TGFB3 TGFBI THAP10 THBD THOC3 THOP1 THSD4 THSD8 TICRR TIMELESS TIMM10 TIMM17A TINAGL1 TIPIN TJP2 TK1 TM4SF1 TM4SF19 TMED9 TMEM106A TMEM106C TMEM130 TMEM158 TMEM200A TMEM217 TMEM233 TMEM256 TMEM35A TMEM51 TMEM62 TMPO TMSB10 TMSB15A TMSB4X TMTC2 TNC TNFRSF11B TNFRSF12A TNFRSF13C TNFRSF6B TNFRSF9 TNIK TNIP3 TNNT1 TOE1 TOMM34 TOMM40 TOMM5 TONSL TOP2A TOPBP1 TOX TPI1 TPM3 TPPP3 TPRKB TPX2 TRA2B TRABD2A TRAF2 TRAF3 TRAF3IP2 TRAIP TRAP1 TRERF1 TRH TRHDE TRIB2 TRIM14 TRIM28 TRIM59 TRIM6 TRIP13 TRMT6 TROAP TRPC3 TRPC4 TRPM2 TRPV2 TSHZ2 TSLIG3A TSPAN13 TSR1 TTF2 TTK TTYH3 TUBA1A TUBA1B TUBA1C TUBA4A TUBB3 TUBB4B TUBB6 TUBG1 TYMS UAP1 UBASH3B UBE2C UBE2N UBE2S UBE2T UCHL3 UCHL5 UCP2 UGCG UGDH UHRF1 ULBP2 ULBP3 URB2 USP1 USP10 USP5 UTP20 UXS1 VAT1L VCAM1 VCL VCP VDAC1 VEPH1 VIM VRK1 VSNL1 WDHD1 WDR1 WDR4 WDR54 WDR62 WDR76 WDR77 WEE1 WNK4 WNT2 WNT7B WRAP53 WWC1 WWP2 XDH XRCC2 XRCC3 XRCC4 XRCC5 XRCC6 YWHAE YWHAQ YWHAZ ZC3H12A ZDHHC13 ZDHHC14 ZFP42 ZGRF1 ZNF215 ZNF281 ZNF367 ZNF423 ZNF492 ZNF587B ZNF593 ZNF695 ZNF697 ZNF724 ZNF726 ZNF730 ZNF732 ZNF93 ZP1 ZWILCH ZWINT ZYG11A

Column: bmb-57-5-232-supple3.xlsx-DEG_2W_down-ID
Genes (2186): A2M AADAC AARS2 ABCB9 ABCC4 ABCE1 ABHD11 ABHD17C ABI3 ABL1 ABTB2 ACAA2 ACAN ACLY ACOT11 ACOT7 ACSL4 ACTB ACTBL2 ACTG1 ACTL8 ACTN4 ACTR3 ADA2 ADAM12 ADAM19 ADAMTS12 ADAMTS14 ADAMTS15 ADAMTS16 ADAMTS3 ADAMTS4 ADAMTS6 ADAMTSL1 ADCY4 ADCY7 ADD2 ADGRE5 ADGRG1 ADGRG6 ADGRL4 ADH6 ADIRF ADISSP ADM5 ADORA1 ADORA2B ADTRP AFAP1 AFDN AFF3 AFG2A AGMAT AGPAT5 AHI1 AHRR AHSA1 AIG1 AIM2 AJAP1 AK5 AKAP17A ALDH1A3 ALDH1B1 ALDOA ALPL ALYREF AMD1 AMIGO2 AMPD2 AMPD3 AMPH ANAPC15 ANGPTL4 ANK1 ANK3 ANKEF1 ANKH ANKRD13A ANKRD2 ANKRD30B ANKRD52 ANLN ANO4 ANO7 ANP32A ANP32E ANXA10 ANXA2 ANXA3 ANXA8 ANXA8L1 AP1B1 AP1S3 AP2M1 APCDD1L APLP1 APOO AQP3 ARAP3 ARC ARFGAP1 ARHGAP11A ARHGAP11B ARHGAP19 ARHGAP22 ARHGAP33 ARHGAP44 ARHGEF39 ARID5A ARL6IP1 ARL9 ARMC6 ARMCX4 ARPC1A ARPC1B ARPC5L ARRB2 ARSI ARSJ ASB1 ASF1B ASL ASPHD1 ASPM ATAD2 ATAD3A ATAD3B ATAD3C ATAD5 ATF3 ATIC ATP2A2 ATP2A3 ATP5F1A ATP5F1B ATP5IF1 ATP5MC1 ATP5MC3 ATP8B1 AUNIP AURKA AURKAIP1 AURKB AXL AZIN2 B4GALNT4 B9D2 BAALC BAG2 BAIAP2L1 BAIAP2L2 BAK1 BARD1 BASP1 BATF2 BATF3 BAZ1A BCAM BCCIP BCL2L12 BCL3 BCL6B BCL7A BDKRB1 BDKRB2 BDNF BEGAIN BEND3 BEX1 BHLHA15 BHLHE40 BIRC5 BIRC7 BLID BLM BMAL2 BMERB1 BMS1 BOLA2B BOLA3 BOP1 BORA BRCA1 BRCA2 BRIP1 BRIX1 BST1 BTG3 BUB1 BUB1B BUB3 BYSL BZW2 C10orf90 C11orf24 C11orf87 C11orf91 C11orf98 C12orf56 C12orf75 C13orf46 C18orf54 C19orf33 C1QBP C1QTNF1 C1QTNF12 C1QTNF2 C21orf58 C3orf52 C3orf80 C4orf46 C5orf34 C6orf132 CA12 CA2 CABYR CACNA2D3 CADM4 CALB2 CALHM6 CALM2 CALM3 CALR CAMK2A CAMK4 CAMKK1 CAND2 CAP1 CAPG CAPZB CARD10 CARD11 CARS1 CASP2 CASZ1 CAVIN1 CBR1 CBR3 CBX1 CBX5 CCBE1 CCDC134 CCDC137 CCDC138 CCDC15 CCDC150 CCDC18 CCDC190 CCDC34 CCDC80 CCDC85B CCDC85C CCDC86 CCDC88A CCIN CCL2 CCL26 CCL7 CCN1 CCN3 CCNA2 CCNB1 CCNB2 CCNE1 CCNE2 CCNF CCNQ CCR10 CCT2 CCT3 CCT4 CCT5 CCT6A CCT7 CCT8 CD274 CD300C CD36 CD44 CD70 CD74 CD9 CDA CDC20 CDC25A CDC25B CDC25C CDC42BPG CDC42EP2 CDC45 CDC6 CDC7 CDCA2 CDCA3 CDCA4 CDCA5 CDCA7 CDCA7L CDCA8 CDCP1 CDH1 CDH18 CDH24 CDH6 CDK1 CDK15 CDK16 CDK2 CDK5R1 CDK7 CDKN2C CDKN3 CDR2L CDT1 CELSR2 CEMIP CEMIP2 CEND1 CENPA CENPE CENPF CENPH CENPI CENPK CENPL CENPM CENPO CENPP CENPQ CENPU CENPV CENPW CENPX CEP128 CEP170 CEP55 CEP72 CFAP119 CFAP20DC CFAP54 CFAP58 CFI CFL1 CFL2 CGAS CGB3 CGB5 CGB7 CGB8 CH25H CHAC2 CHAF1A CHAF1B CHEK1 CHI3L1 CHN1 CHRNA5 CHRNA9 CHST1 CHST11 CHST15 CHST6 CHST8 CHSY1 CHTF18 CIB1 CIDEB CIMIP3 CIP2A CISH CIT CITED4 CKAP2 CKAP2L CKAP4 CKS1B CKS2 CLCF1 CLDN11 CLDN14 CLDN7 CLEC14A CLIP2 CLPB CLPP CLSPN CLUH CNN1 CNTF CNTNAP1 COCH COL13A1 COL17A1 COL27A1 COL6A6 COL9A2 COLEC12 COPG1 COPS3 COPS6 COQ2 COQ3 CORO1A CORO1C CORO2A CORT COTL1 COX17 COX8A CPA4 CPAP CPT1A CPT1C CPXM1 CPZ CRABP2 CRACR2A CRACR2B CREB5 CREG2 CRELD2 CRIP1 CROCC2 CS CSDC2 CSE1L CSF1R CSMD2 CSPG4 CSRNP1 CSRP1 CSTF2 CTNNAL1 CTPS1 CTRL CTSC CTU2 CUTA CXCL1 CXCL12 CXCL3 CXCL5 CXCL6 CXCL8 CYB561 CYB5R2 CYC1 CYCS CYFIP2 CYP26B1 CYP27B1 CYP2S1 DACT1 DACT3 DAPK3 DARS2 DAW1 DAZAP1 DBF4 DBF4B DBN1 DBNDD1 DCAF13 DCAF15 DCBLD2 DCHS1 DCK DCLRE1B DCPS DCTPP1 DDIAS DDIT4L DDN DDX10 DDX11 DDX21 DDX39A DDX54 DEF6 DEK DENND2A DEPDC1 DEPDC1B DEPDC7 DES DHFR DHODH DHRS11 DHRS9 DHX15 DHX37 DHX57 DIAPH1 DIAPH3 DIRAS1 DIRAS3 DKC1 DLAT DLC1 DLG5 DLGAP1 DLGAP5 DLK2 DLL3 DLX3 DMC1 DMRT2 DNA2 DNAAF5 DNAH5 DNAJC22 DNAJC9 DNASE1L3 DNMT1 DNMT3B DOCK10 DOCK2 DOHH DOK1 DOK5 DONSON DOP1B DOT1L DPCD DPF1 DPH2 DPP4 DPYSL3 DRAP1 DRP2 DSG2 DSN1 DTL DTYMK DUOX1 DUS2 DUSP2 DUSP6 DUSP7 DYNC2I2 DYNLT5 DZIP1L E2F1 E2F2 E2F7 E2F8 EAF2 EBNA1BP2 EBP ECEL1 ECM1 ECSCR ECT2 EDARADD EEF1AKMT4 EEF1AKMT4-ECE2 EEF1E1 EEF2KMT EFHD2 EFNB2 EFR3B EFTUD2 EGF EGFLAM EGR1 EGR3 EHD1 EHD4 EIF2B2 EIF2B3 EIF3B EIF3I EIF4A1 EIF4A3 EIF4E EIF4G1 EIF5A EIF5AL1 EIF6 ELAC2 ELFN1 ELFN2 ELOVL2 ELOVL4 EMB EMC6 EMC9 EME1 EMILIN2 EML4 EMP2 ENDOU ENG ENO1 ENPP2 ENTPD7 EPCAM EPG5 EPGN EPHA5 EPHB1 ERCC2 ERCC6L EREG ERF ERFE ERI1 ERMN ESCO2 ESM1 ESPL1 ESRP2 ESYT3 ETFB ETS1 ETS2 ETV1 ETV4 EVA1A EXO1 EXOSC2 EXOSC4 EXOSC5 EXOSC9 EXT1 EXTL1 EZH2 EZR F12 F2RL1 FABP5 FAM111B FAM120A FAM20A FAM20C FAM216A FAM222A FAM81A FANCA FANCB FANCD2 FANCG FANCI FANCM FAR2 FARP1 FARSA FARSB FAS FASTKD4 FBL FBLN7 FBXO41 FBXO43 FBXO5 FCER1G FCGR2A FCRLA FCRLB FDXACB1 FEN1 FER1L5 FERMT1 FGF1 FGF16 FGF2 FGF5 FGFR3 FGL2 FH FHL2 FHOD3 FIBCD1 FIGNL1 FILIP1L FIRRM FKBP11 FLNA FLNB FLNC FLRT3 FMN1 FMN2 FN3KRP FNDC1 FNDC5 FNTB FOCAD FOLR3 FOSB FOSL1 FOSL2 FOXL1 FOXM1 FOXP1 FOXP4 FOXQ1 FOXS1 FRMD4A FRMD4B FRMD5 FRMD6 FRMPD1 FRMPD3 FRMPD4 FSCN1 FSD1 FTSJ1 FUBP1 FUOM FURIN FUS FXYD5 FZD7 FZD9 GABBR2 GABPB1 GABRA3 GABRA5 GABRE GADD45GIP1 GAL GALE GALK1 GALNT12 GALNT18 GALNT2 GALNT5 GALNT6 GAP43 GAPDH GAR1 GAS2L3 GATA2 GATAD2A GBP1 GCK GCKR GDF5 GDF6 GDNF GEMIN4 GEN1 GFAP GFPT2 GFUS GGH GGN GGNBP2 GINS1 GINS2 GINS3 GINS4 GIPC2 GIPC3 GJC1 GK GLDC GLI2 GLIPR1 GLIPR2 GLIS3 GLRX3 GLYATL1 GLYATL2 GLYCTK GMNN GMPPB GNAZ GNG11 GNG4 GNGT2 GNL2 GOT2 GPAT2 GPAT3 GPATCH4 GPI GPR183 GPR19 GPR3 GPR68 GPR75 GPR78 GPR87 GPRC5A GPRIN1 GRAMD1B GRAMD1C GRB7 GREM1 GREM2 GRHL1 GRIN2D GRIP2 GRK6 GRPEL1 GRPR GRWD1 GSDMA GSDMC GSPT1 GSTCD GSTM5 GSTO2 GTF2F2 GTPBP4 GTSE1 GUCA1A GUCY1B1 H2AC20 H2AX H2AZ1 H2AZ2 H3-3B H3-5 H3C10 H3C3 H3C8 HAPLN1 HARS1 HAS1 HAS2 HAS3 HASPIN HAT1 HAUS1 HAUS5 HAUS6 HAUS8 HBEGF HCAR1 HCFC1 HDAC1 HDAC2 HEG1 HELB HELLS HERC3 HES1 HGF HGH1 HHIP HHIPL1 HIC1 HIF1A HIVEP2 HJURP HK1 HMBS HMCN1 HMGA1 HMGA2 HMGB1 HMGB2 HMGN2 HMMR HMOX1 HNRNPA1L3 HNRNPA2B1 HNRNPAB HNRNPD HNRNPL HNRNPM HNRNPR HOXB2 HOXD1 HPCAL1 HPDL HPRT1 HPSE HRCT1 HRH1 HROB HS3ST3A1 HSD3B7 HSH2D HSP90AA1 HSP90AB1 HSP90B1 HSPA5 HSPA8 HSPB7 HSPBP1 HSPD1 HSPE1 HSPE1-MOB4 HTR1F HTRA3 HUNK HVCN1 HYAL2 HYI ICAM1 ICAM5 ID1 ID2 ID3 ID4 IDH2 IER2 IER3 IER5L IFFO2 IFI30 IFRD2 IGFBP5 IGFBP6 IGFBPL1 IGSF9 IKBIP IKBKE IL11 IL12A IL13RA1 IL13RA2 IL17B IL1B IL1R2 IL1RN IL22RA1 IL32 IL33 IL4I1 IL6 IL7R ILF2 ILF3 IMP4 IMPDH1 INA INCENP INHBA INPP5J INSC INSYN2B IPO4 IPO5 IQCJ-SCHIP1 IQGAP3 IRS1 ISLR2 ISOC2 ITGA2 ITGA3 ITGA4 ITGA5 ITGA6 ITGA7 ITGB3 ITGB3BP ITGB8 ITPRIP ITPRIPL1 JARID2 JMJD6 JPT1 JPT2 JUNB KALRN KANK1 KARS1 KAZALD1 KBTBD8 KCNAB3 KCND1 KCND2 KCNH1 KCNJ15 KCNJ8 KCNK2 KCNN4 KCNQ3 KCNQ4 KCNQ5 KCTD10 KCTD14 KCTD5 KDELR3 KHDRBS1 KIAA1549L KIAA1755 KIAA1958 KIAA2012 KIF11 KIF12 KIF14 KIF15 KIF18A KIF18B KIF20A KIF20B KIF21B KIF22 KIF23 KIF24 KIF2C KIF4A KIF4B KIF5A KIFC1 KIFC3 KIRREL3 KL KLF10 KLF16 KLF17 KLF5 KLHL13 KLHL33 KNL1 KNSTRN KNTC1 KPNA2 KPNB1 KRABD1 KRT14 KRT15 KRT18 KRT19 KRT34 KRT7 KRT8 KRT80 KRT81 KY L1TD1 LAG3 LAMA4 LAMA5 LAMB3 LAMC2 LAPTM4B LARS2 LAYN LCTL LDB2 LDHA LDHB LDOC1 LETM2 LGALS1 LGI2 LGMN LGR4 LHB LIF LIG1 LIG3 LIMA1 LIMD2 LIN9 LIPE LIPG LMAN1 LMNA LMNB1 LMNB2 LOC102723475 LOC102724159 LOC102724594 LOC112694756 LOXL3 LOXL4 LPCAT4 LPXN LRIG1 LRP8 LRR1 LRRC15 LRRC17 LRRC32 LRRC59 LRRC61 LRRC71 LRRC8C LRRC8E LRRN4 LRRTM2 LRWD1 LSM4 LSR LTBP1 LTV1 LXN LY6E LY6K LYAR LYPD1 LYPD6 LYSMD2 LZTS1 MAD1L1 MAD2L1 MAD2L2 MAFF MAGED1 MAGOHB MALL MAMSTR MANF MAP1A MAP2K3 MAP3K11 MAP3K7CL MAP7D1 MAPK13 MAPRE1 MAPRE2 MARCHF3 MARCHF4 MARCKSL1 MASP1 MASP2 MASTL MATN2 MBOAT1 MBOAT2 MCAM MCM10 MCM2 MCM3 MCM4 MCM5 MCM6 MCM7 MCM8 MCUB MDH2 ME2 MEAK7 MEDAG MEF2C MEI1 MELK MEOX2 MET METAP1 METTL1 MGAT5 MGLL MICAL2 MICAL3 MIDN MIER2 MIS18A MKI67 MLF2 MLKL MLLT11 MMP1 MMP16 MMP24 MMRN2 MMS22L MND1 MNS1 MOK MOV10 MOXD1 MPP4 MPZL3 MRGPRF MRPL12 MRPL14 MRPL17 MRPL2 MRPL21 MRPL24 MRPL27 MRPL28 MRPL3 MRPL37 MRPL4 MRPL52 MRPL53 MRPS12 MRPS2 MRPS34 MRPS7 MRPS9 MRTO4 MSH2 MSH6 MSN MSTO1 MT1A MTBP MTFP1 MTFR2 MTHFD1 MTMR2 MUC12 MVP MXRA5 MYB MYBBP1A MYBL1 MYBL2 MYBPH MYCBP MYEF2 MYEOV MYF6 MYH9 MYL6 MYL6B MYLK2 MYO1B MYO1E MYO5A MYO7B MYO9B MYOCD MYOM3 MYPN MYZAP MZT1 NAA15 NAAA NACC1 NAGS NANS NASP NAT14 NAV1 NCALD NCAPD2 NCAPD3 NCAPG NCAPG2 NCAPH NCAPH2 NCEH1 NCLN NCS1 NDC1 NDC80 NDFIP2 NDNF NDRG4 NDUFA12 NDUFA7 NDUFA9 NDUFAF3 NDUFS8 NECTIN1 NEFH NEFM NEIL3 NEK2 NEK7 NELFE NES NET1 NETO2 NEURL1B NF2 NFASC NFATC2 NFE2 NFE2L3 NGEF NGF NHERF1 NHERF2 NHP2 NHS NHSL3 NIBAN2 NID2 NIF3L1 NIP7 NIPAL4 NIPSNAP1 NME1 NMNAT2 NNAT NOC2L NOC4L NOCT NOD1 NOL6 NOLC1 NOP16 NOP2 NOP56 NOP58 NOS3 NOTCH1 NPAS4 NPM1 NPTX1 NR1D2 NR4A1 NR4A3 NRAS NREP NRG1 NRGN NRIP3 NRP1 NRSN2 NRXN2 NSD2 NSF NSG1 NT5DC3 NT5E NTF3 NTHL1 NTMT1 NTN4 NTNG1 NTSR1 NUAK2 NUCLEOLIN NUDC NUDCD1 NUDT1 NUDT15 NUF2 NUP107 NUP153 NUP155 NUP160 NUP188 NUP205 NUP35 NUP58 NUP62 NUP85 NUP88 NUP93 NUS1 NUSAP1 NYNRIN OAF OAS3 OCIAD2 ODAPH ODC1 ODF2 OGDH OIP5 OLFML1 OPCML OR2S2 ORC1 ORC6 ORMDL2 OSBP2 OSMR OVOL2 OXTR P2RX5 P2RY2 P2RY6 P3H2 PA2G4 PACSIN3 PAFAH1B3 PAICS PAK1 PAK4 PALM3 PALS1 PAMR1 PAQR4 PAQR5 PARP1 PARPBP PASK PBK PCED1B PCLAF PCNA PCOLCE2 PCSK7 PDAP1 PDCD11 PDCD2L PDCL3 PDE2A PDE4B PDE4D PDE7B PDHX PDIA4 PDK1 PDLIM3 PDLIM4 PDLIM7 PDSS1 PDXP PDZD2 PEAR1 PECAM1 PEG10 PENK PER3 PES1 PF4V1 PFAS PFDN2 PFKP PFN1 PGAM1 PGAM4 PGAM5 PGF PGM2 PGM3 PGRMC1 PHB1 PHF19 PHF5A PHLDB2 PHOSPHO1 PHYHIP PI16 PI4K2B PIF1 PIK3R5 PIK3R6 PIM1 PIMREG PINLYP PINX1 PITPNM2 PITRM1 PITX1 PIWIL2 PKIA PKM PKMYT1 PKN3 PKP3 PLA2G5 PLAT PLAU PLAUR PLCB2 PLCB3 PLCXD1 PLCXD2 PLD5 PLEK2 PLEKHG3 PLEKHG4 PLEKHG4B PLEKHJ1 PLEKHN1 PLEKHO1 PLIN3 PLK1 PLK2 PLK3 PLK4 PLOD2 PLP2 PLPP2 PLPPR4 PLS1 PLXDC1 PMAIP1 PMM2 PMPCA PNP POC1A PODXL POGLUT3 POLA1 POLA2 POLD1 POLD2 POLD3 POLE POLE2 POLE3 POLQ POLR1E POLR1G POLR3A POLR3G POLR3K POP1 POP7 POTEE POU2F2 POU3F2 PPAN PPAN-P2RY11 PPAT PPFIBP1 PPIA PPIF PPIH PPIL1 PPM1G PPM1J PPP1CA PPP1R14B PPP2R1B PPP2R3A PPP4C PPRC1 PRAG1 PRC1 PRDM1 PRDX1 PRELID1 PRELID2 PRIM1 PRIM2 PRKAA2 PRKAR1B PRKCA PRKCH PRMT1 PRMT5 PROB1 PROCR PRPF4 PRPS1 PRR11 PRR5L PRR7 PRRX1 PRRX2 PRSS3 PRTFDC1 PRXL2B PSD3 PSD4 PSG4 PSG5 PSG9 PSMA5 PSMA7 PSMB2 PSMB6 PSMB7 PSMC3 PSMC3IP PSMC4 PSMD1 PSMD2 PSMD3 PSME4 PSRC1 PTBP1 PTGDR PTGER1 PTGES PTGES2 PTGIR PTGIS PTGS2 PTHLH PTMA PTMS PTPA PTPRB PTPRC PTPRF PTPRN PTTG1 PTX4 PUDP PUF60 PUM3 PUS1 PVR PWP1 PWP2 PYCARD PYCR3 QPRT QTGAL R3HDM1 RAB27A RAB27B RAB38 RAB3B RAB8A RABGGTB RAC2 RACGAP1 RAD18 RAD51 RAD51AP1 RAD54L RAET1E RAET1G RAI14 RAN RANBP1 RANGAP1 RAP1GAP2 RAP2B RARB RARRES1 RARS1 RASEF RASGRP1 RASIP1 RASSF1 RASSF5 RAVER1 RBBP7 RBFOX2 RBKS RBL1 RBM10 RBM12 RBM14 RBM24 RBM3 RBM38 RBM47 RBP4 RBPMS2 RCAN1 RCAN2 RCC1 REC8 RECQL4 REEP4 RELB RELN RELT REXO1 REXO5 RFC2 RFC3 RFC4 RFC5 RFLNB RFTN1 RFWD3 RFX8 RGMB RGS10 RGS16 RGS4 RHBDF2 RHBDL2 RHOC RIBC2 RIC8A RIN1 RIN3 RINL RIPK3 RMI2 RNASEH2A RNF126 RNF138 RNF152 RNF207 ROBO4 RPA1 RPA3 RPL22L1 RPL26L1 RPL39L RPS26 RPS6KA1 RPS6KA4 RPS6KL1 RRAD RRBP1 RRM1 RRM2 RRP12 RRP7A RRS1 RTEL1 RTKN2 RTL3 RTN4IP1 RTTN RUMY1 RUMY2 RUMY3 RUMY4 RUNX3 RUVBL1 RUVBL2 S100A10 S100A16 S100A2 S100A3 S100A4 S100A5 S100A6 S1PR1 S1PR5 SAAL1 SAC3D1 SACK1D SACK1G SACS SAE1 SAMD11 SAMD12 SAPCD2 SARDH SASS6 SAXO3 SBNO2 SCARA3 SCFD2 SCG5 SCHIP1 SCML2 SCN1B SCN8A SCUBE3 SDC1 SDF2L1 SDHA SEC13 SEC23A SEC23B SEC24D SECTM1 SEL1L3 SELENOI SELENOT SELL SELPLG SEMA3A SEMA3D SEMA3F SEMA6B SEMA7A SEPTIN1 SERPINB10 SERPINB2 SERPINB6 SERPINB7 SERPIND1 SERPINE1 SERPINE2 SERTAD1 SERTAD2 SERTAD4 SF3A3 SF3B3 SF3B4 SFN SFPQ SFRP4 SFXN1 SFXN2 SGO1 SGO2 SH2D2A SH2D4A SH2D5 SH3BGRL3 SH3BP1 SH3RF1 SH3TC1 SHANK2 SHB SHCBP1 SHKBP1 SHROOM1 SHROOM3 SIGLEC15 SIM2 SINHCAF SIPA1L1 SIPA1L3 SIVA1 SKA2 SKA3 SLAMF9 SLC14A1 SLC16A2 SLC16A3 SLC17A9 SLC19A1 SLC1A2 SLC1A3 SLC20A1 SLC20A2 SLC22A4 SLC25A10 SLC25A13 SLC25A15 SLC25A22 SLC25A5 SLC26A4 SLC2A14 SLC2A3 SLC2A5 SLC2A6 SLC2A8 SLC30A3 SLC35A2 SLC35E4 SLC37A2 SLC38A5 SLC39A10 SLC43A2 SLC45A3 SLC4A4 SLC4A8 SLC52A2 SLC5A12 SLC6A17 SLC6A6 SLC7A1 SLC8A1 SLC9A7 SLCO2A1 SLFN11 SLFN13 SLIRP SLX9 SMAD7 SMAGP SMARCA4 SMARCC1 SMC1A SMC2 SMC4 SMCO2 SMOX SMPD4 SMS SMTN SMYD3 SNAI1 SNCG SNRNP25 SNRPA SNRPA1 SNRPB SNRPC SNRPD1 SNRPE SNRPF SNRPG SNTG2 SOAT2 SOCS2 SOCS3 SOCS5 SORD SORL1 SOX30 SP6 SPA17 SPAAR SPAG5 SPATA31H1 SPC24 SPC25 SPDL1 SPECC1 SPEG SPHK1 SPIN4 SPINT1 SPOCD1 SPRED3 SPRN SPTB SPTBN5 SPTY2D1 SRF SRM SRP72 SRPK1 SRRT SRSF1 SRSF2 SRSF7 SSBP4 SSR3 SSRP1 SSTR1 SSX2IP ST6GAL2 ST8SIA2 STAB1 STAC STAMBPL1 STAP2 STAR STARD8 STAT4 STC1 STEAP1 STEAP2 STEAP3 STIL STING1 STIP1 STK10 STK26 STK32B STMN1 STMN3 STRA6 STRIP2 STX11 STX1A STX1B STXBP2 SULF1 SURF4 SUSD3 SUSD4 SUV39H1 SUV39H2 SV2A SYN1 SYNC SYNCRIP SYNJ2 SYNPO2L SYT16 SYTL2 TACC3 TAF1B TAGLN TAGLN2 TAGLN3 TANGO6 TBC1D1 TBC1D2 TBC1D4 TBL3 TBX3 TBX4 TBXA2R TCEAL7 TCF19 TCF7 TCOF1 TCP1 TDG TDP1 TEAD4 TEDC1 TEDC2 TEK TELO2 TENM2 TENM3 TENT5C TET1 TEX29 TEX30 TFB2M TFEB TFPI2 TGFB1 TGFB1I1 TGFB3 TGFBI TGM2 THAP10 THBD THOC3 THOP1 THSD4 THSD8 TICRR TIMELESS TIMM10 TIMM13 TIMM17A TIMM21 TIMM23 TINAGL1 TIPIN TJP2 TK1 TLCD3A TLR5 TM4SF1 TM4SF19 TMED9 TMEM106A TMEM106C TMEM158 TMEM214 TMEM217 TMEM217B TMEM233 TMEM255A TMEM256 TMEM26 TMEM51 TMEM92 TMPO TMSB10 TMSB15A TMTC2 TNFRSF10A TNFRSF10D TNFRSF11A TNFRSF11B TNFRSF12A TNFRSF13C TNFRSF6B TNFRSF8 TNFRSF9 TNFSF15 TNFSF9 TNIK TNIP3 TNK1 TNK2 TNNT1 TNS4 TNXB TOE1 TOMM34 TOMM40 TOMM5 TONSL TOP2A TOPBP1 TOR4A TOX TP53I11 TP53I3 TPI1 TPM1 TPM2 TPM3 TPM4 TPMT TPPP3 TPRKB TPX2 TRA2B TRABD2A TRAF2 TRAF3 TRAIP TRAP1 TRERF1 TRH TRIB1 TRIM14 TRIM28 TRIM46 TRIM55 TRIM58 TRIM59 TRIM6 TRIML2 TRIP13 TRMT6 TROAP TRPC3 TRPC4 TRPM2 TRPV2 TSFM TSHZ2 TSLIG3A TSPAN13 TSPAN2 TSR1 TTC27 TTF2 TTK TTLL5 TTYH3 TUBA1A TUBA1B TUBA1C TUBA4A TUBB2A TUBB3 TUBB4B TUBB6 TUBG1 TUFM TUFT1 TYMS TYRO3 UAP1 UBA1 UBASH3B UBE2C UBE2N UBE2S UBE2T UCHL3 UCHL5 UCK2 UCP2 UGCG UGDH UHRF1 ULBP2 ULBP3 UMPS URB2 USP1 USP10 UTP20 UTS2 VASP VAT1L VAV2 VCL VCP VDAC1 VEGFA VIM VRK1 VRK2 VSNL1 WDHD1 WDR1 WDR4 WDR54 WDR62 WDR76 WDR77 WEE1 WNK4 WNT2 WNT7B WRAP53 WWC1 XDH XPO6 XRCC2 XRCC3 XRCC4 XRCC5 XRCC6 YEATS4 YRDC YWHAE YWHAH YWHAQ YWHAZ ZBTB18 ZC3H12A ZDHHC12 ZDHHC13 ZDHHC14 ZDHHC16 ZFP42 ZGRF1 ZMAT4 ZNF215 ZNF281 ZNF367 ZNF423 ZNF492 ZNF587B ZNF593 ZNF66 ZNF695 ZNF697 ZNF703 ZNF710 ZNF724 ZNF726 ZNF730 ZNF732 ZNF93 ZPR1 ZSWIM4 ZSWIM6 ZW10 ZWILCH ZWINT ZYG11A ZYX
